Gene lists read by software from the paper's tables and supplementary files (Rummagene). Names were converted to human gene symbols, whatever the organism studied; row order is not kept.

Genes (8): TLR8, TLR10, TLR5, TLR3, TLR9, TLR7, TLR4, TLR2
Column: 251_2024_Article_1365.nxml-Table_1-Gene; 251_2024_Article_1365.nxml-Table_4-Unnamed_0

Genes (6): TLR4, TLR8, TLR9, TLR10, TLR7, TLR5
Column: 251_2024_Article_1365.nxml-Table_2-TLR

Paper: PMC11608166
